Paper: PMC4424892 (part 1 of 6)
Gene lists read by software from the paper's tables and supplementary files (Rummagene). Names were converted to human gene symbols, whatever the organism studied; row order is not kept.

Column: 12864_2015_1541_MOESM7_ESM.xlsx-S6_-_A-Additional_Table_S6_-_A_ERα_binding_sites_in_Ct-ERβ
Genes (44): LDLRAD4 ATG7 FRYL PRUNE1 PHC3 APBB2 ACTR6 PDS5A ANKFY1 UIMC1 GIGYF2 EMSY HYKK GPATCH2L GPATCH2 CCSER2 SRSF3 PTK2 SIPA1L1 NQO1 SEPTIN9 PBX1 SYTL5 GTPBP4 POM121 TSEN2 PLCB4 RTN4 HSP90B1 PPP1R13B WDFY3 RNF4 ATXN7 PCMT1 SART1 CNOT6L ARFGAP2 PARD3 LIFR CARMIL1 TRMT10B THOC2 SBNO1 RPL13A

Column: 12864_2015_1541_MOESM7_ESM.xlsx-S6_-_B-Additional_Table_S6_-_B_ERβ_binding_sites_in_Ct-ERβ
Genes (61): WDFY3 WDR20 MRPS22 PBX1 RANBP17 ANKFY1 RAN TAF6 SIPA1L1 ZNF839 PDS5A NMNAT1 SRRM2 KDM4B APBB2 KNTC1 PICALM SYTL5 PPP1R13B GPATCH2 GPATCH2L PHC3 PUS7 TSEN2 GTPBP4 NQO1 ADIPOR1 PRUNE1 SBNO1 PCMT1 TMEM161B RPL13A CLIC4 SRSF3 FRYL TBC1D31 PARD3 SEPTIN9 EMSY ATXN7 PRPF40A UIMC1 THOC2 ZNF485 TRIM33 ACTR6 GIGYF2 DNMT3A RTN4 UBXN7 PTK2 LDLRAD4 RNF4 EPHB2 RHOT1 CNOT6L RICTOR HYKK TRMT10B SART1 LIFR

Column: 12864_2015_1541_MOESM7_ESM.xlsx-S6_-_C-Additional_Table_S6_-_C_ERα_binding_sites_in_Nt-ERβ
Genes (58): HSP90B1 TYW5 BLTP2 CDC42BPA DENND3 MRPL48 SEPTIN9 C2CD3 UBE2D2 PABPC1 PBX1 ATP1A1 SHLD2 GPATCH2 NRF1 APBB2 GAPVD1 PDS5A PPP2R5C CLASP1 EEF2 NBPF10 MRPL52 HNRNPC GPATCH2L SYTL2 GPALPP1 NEK11 MYB RPL13A SLC41A3 ADAM9 IMPDH1 PPP6R3 SPECC1 CRTC1 EMSY GALNT10 CLCC1 ITPR1 RALGDS ELK4 RPL30 PLA2R1 SEMA3C GAA UBN2 VTI1A SRSF3 ACAD10 ARHGAP17 CCSER2 RNF215 ZNF772 TBCEL SART3 E2F6 RGS6

Column: 12864_2015_1541_MOESM7_ESM.xlsx-S6_-_D-Additional_Table_S6_-_D_ERβ_binding_sites_in_Nt-ERβ
Genes (81): CDC42BPA E2F6 RPL13A PLEKHM3 VTI1A MRPL52 SEMA3C RALGDS SPECC1 HNRNPC ACAD10 SHLD2 ANK3 TYW5 ARHGAP12 GALNT10 PHF6 HARS1 RRM2B FBXL19 UBE2D2 TRIM33 GPATCH2L LEPR NISCH CIAO3 MRPL48 RNF215 PPP2R5C SRSF3 KIF1B CLASP1 APBB2 ZC3HAV1 PLA2R1 SRPK2 PVR PCCB EEF2 RGS6 SLC35C1 BMP2K PWWP2A BLTP2 MRPL9 NRF1 PPA2 SYNGR3 EMSY DENND3 PABPC1 PDS5A MED13 RAN ARHGAP17 TRIM13 MYB PBX1 ATP1A1 SNX6 CANX GAA PWWP3B PPP6R3 PALM ADAT1 ITPR1 TBC1D31 SLC41A3 CRTC1 ELK4 RPL30 GPATCH2 GAPVD1 TULP4 GPALPP1 NEK11 CLCC1 SRRM2 UBN2 SEPTIN9

Column: 12864_2015_1541_MOESM7_ESM.xlsx-S6_-_E-Additional_Table_S6_-_E_ERα_binding_sites_in_MCF-7_wt
Genes (19): TFPI RPN2 ACAD10 SRSF3 PRUNE1 IFT140 EMC10 ERBB4 SULF2 THADA GALNT10 HNRNPC ELMOD3 TYW5 RPL13A ZNF148 MATR3 RPL30 ATP1A1

Column: 12864_2015_1541_MOESM2_ESM.xlsx-S1_-_D-Table_S1_-_D_Commonly_regulated_genes_in_both_Erβ_BC_cell_lines
Genes (430): UBALD1 PGR IRX5 B3GALT2 BAG1 MIMS1 ITPRIPL2 GPAM SPOCD1 KCNF1 KIF12 CDCA4 TANGO6 IPO4 RIMS3 SUSD3 SERPINB6 GAB1 TTC9 TPCN1 GJD3 ZSCAN30 WHRN ATAD3B IFIT2 OXLD1 TTBK2 PDGFC KBTBD11 RASSF7 SORL1 LIG4 KDM4B ZNF311 NLE1 SMIM1 PRR4 SFMBT2 ARHGAP12 MALL PAQR6 NT5E ABCA12 HERC4 SELENOO ARID3A FAM20C MTCL1 MAP3K20 ZBED8 SH2D4A FAXDC2 MED15 CDIN1 KLHL35 SLX9 TRAPPC5 MICAL2 ANKMY2 METTL26 MYBBP1A CPLANE1 LRCH4 PLCD3 UQCC6 WFS1 PTCH2 CEP128 LURAP1L MAP3K1 BCOR GPHRA ISG20 DRC10 ZNF703 CEP19 ZNF284 EFNA4 PRH2 INTS6 NDUFS7 SH3BP5 CCDC85B FHL2 RHOBTB1 NCAPG CFD ACOX2 SVIL NT5DC3 PATE4 ZNF449 KCNK15 ZNF613 ERN1 GPR34 ZNF615 FRMD6 ARRDC3 CHERP MTFP1 BICDL1 BAZ2A ARHGEF10L GPR137C PDP1 GAREM1 CHPT1 ADAMTS19 SOCS6 NPEPPS REM2 SMOX SYT13 HAUS1 CCN1 UNC119 ZCCHC4 GPR22 STOML1 CCDC126 TRIB2 FAM111A MTMR11 SPEG HES4 ARL13B PDLIM2 ZNF860 MISO1 ACTR3B EGFL7 NCOR2 CORO1A SSNA1 NUBP2 ZFP36L1 MOB3C AHRR HMBOX1 HAAO DUSP10 MCEE MAP3K8 BTBD8 AFAP1L2 MAPK8IP3 SNAPC4 DOP1B RIT1 NFYB GPRASP2 MCF2L ARHGDIG CRAT SCYL3 COL12A1 PRR3 ZNF66 SERTAD2 ENTR1 AMPD2 HEXIM1 HLA-DRB1 KIF13B DNAJC13 ZFC3H1 SPART MEIS1 C1orf159 PPP3CC PINX1 ZKSCAN5 S1PR5 GNA14 EMC6 TMEM201 TIMM13 CRYBG1 OMG UQCC3 MCCC2 MB ECE1 ID3 CHRNG RETREG1 ACAP3 BMPR1B PLA2G6 PRRG2 ZNF182 PGF NME3 SMAD7 ZNF462 NFATC2 ABCA1 DHX37 KRT32 H2AC6 GCNT1 PROSER2 MRPS17 MAPK8 MRPS12 COMTD1 ANKRD39 SLC7A6 SLC25A17 GOLGA7B BRD8 CLIC3 MAFB RNASEL ZNF581 CYSLTR1 TSEN2 VEGFA SLC38A12 LFNG DNAJC28 SHISA2 RILP ZNF230 OR8D1 HEXIM2 CIB1 CDC7 CUEDC1 SACK1B RAB17 MFHAS1 BLVRB ITPRID2 SWAP70 DIPK2A ZFHX3 RP2 MLXIP TRAPPC6A BCR P2RX4 ZNF641 MEGF9 IER5L SCAND1 PYCR3 CARD19 NECTIN4 GSE1 CYSRT1 GCLM ADAMTSL5 WDPCP SLC33A2 DOCK10 CYP19A1 PLPP3 AOPEP STARD10 YIF1B FAM25A PNRC1 GAMT ADRB1 ZNF549 AUTS2 PLEKHA7 CREBBP ZNF778 PGS1 CDNF C19orf33 ACOT4 FOXK1 PPARGC1B SP4 PDE4B CCNB1IP1 CNTRL KDM7A F12 MPST ARHGEF2 TRIM34 TCAF1 LIF SLC30A1 PDE7A DOHH PPP1R18 RPS6KA5 DNPH1 MAFF CLMB PDE4DIP TXNRD1 CARF SPRED2 SLF1 METRNL RELT GLRX5 RHOD DUSP6 ARHGAP24 SULT2B1 COX7A2L DOT1L ALKBH2 KATNBL1 EPAS1 TBC1D32 IGHMBP2 CBFA2T3 PRR7 ECI1 H2AC25 BAD SALL4 RTN4RL1 EXOSC5 ZNG1E TRMT1L MCRIP2 ENTREP1 USP2 PLAUR FOXO1 SIVA1 ARHGEF38 CEP57L1 WWP1 TFF1 TMEM154 INHBB MZT2B RAB40C HSPA1B RNF170 NFIC PAQR7 CREBRF SH3TC2 MSTO1 CALML5 DNAJB1 NCOA6 ZNHIT2 PEX11G ANXA1 RGS10 FASN RNF152 PRTG CHD9 ZNF45 PPFIA4 HBEGF IFIT3 NFAT5 ZSWIM3 RTTN MTUS1 GVQW3 GPC1 H1-4 TLE2 PSTPIP2 KTI12 METRN ADARB1 NOXA1 REEP1 ARID5A CCHCR1 H4C11 ABHD17A BANP ZKSCAN3 PITPNM2 DNAJC22 CTTNBP2NL ARL3 SLC9B2 FERMT2 PRSS23 JAG1 GADD45G KDM4A RWDD2A TRMT5 UBTD1 TBC1D19 TJP3 CDC34 MZT2A TAS2R30 WNT9A RPUSD1 RNF44 ST8SIA6 SLC12A7 MRPL34 WWC3 DRC12 FANCE PLA2G15 E2F8 NFRKB TMBIM1 ZNF112 DDIT4 ATP5F1D ZMIZ1 PARD6A NR2F2 TUBA3D TRUB2 ELL2 CLDN3 BLNK ZNRD2 CC2D2A NT5C3A MAP2K5 FBN2 NEK10 UPF3B

Column: 12864_2015_1541_MOESM2_ESM.xlsx-S1_-_D-Unnamed_1
Genes (434): AOPEP SPRED2 WFS1 CLIC3 B3GALT2 ECE1 SLC25A17 CREBBP ANXA1 SYT13 PTCH2 SCYL3 MCRIP2 SLC9B2 H2AC25 COX7A2L DOT1L CNTRL NT5C3A NCOR2 VEGFA TLE2 SP4 ABCA12 GSE1 ID3 FAM20C ZSCAN30 ARHGEF38 ZNF703 SFMBT2 BLNK ZNG1E ZNF311 PCDHB16 HEXIM2 GPC1 ARHGAP24 PLCD3 IGHMBP2 WNT9A NECTIN4 PRH2 DUSP6 MICAL2 NCOA6 ZFHX3 TPCN1 SLC12A7 RASSF7 SCO2 RELT FHL2 HLA-DRB1 PEX11G PPP3CC SLX9 H4C11 MCCC2 ZNF45 SALL4 FRMD6 MEGF9 GNA14 NBPF11 ZNF595 TMEM154 TRMT5 TBC1D19 CTTNBP2NL SH2D4A BCR C19orf33 PRRG2 NT5E TTC9 DNAJC13 ARRDC3 METRN ZKSCAN3 PDE4DIP NFRKB AHRR BAD PYCR3 SSNA1 ZNF462 NOXA1 MTMR11 MRPS12 FERMT2 CHD9 MZT2B KRT32 BCOR SLC30A1 CREBRF GPAM FANCE DDIT4 SERTAD2 PDLIM2 PLPP3 ALKBH2 ARHGEF10L ANKMY2 ZBED8 KDM4B CCN1 HBEGF PLAUR TMEM201 SWAP70 ZFC3H1 CLMB F12 BLVRB ZNF581 KIF12 ZNHIT2 PRR4 MAPK8 GAMT TBC1D32 ADAMTSL5 FOXK1 TRMT1L ZNF449 AMPD2 DRC12 TJP3 KCNF1 NLE1 ABHD17A INHBB EGFL7 SPART METTL26 PROSER2 ACAP3 MB HSPA1B ARHGEF2 HEXIM1 RILP GPR137C TRIB2 NCAPG ATP5F1D MAFF CDCA4 CORO1A ST8SIA6 SLC7A6 MEIS1 S1PR3 EXOSC5 MCEE IER5L IRX5 CBFA2T3 PDGFC SNAPC4 KDM4A BMPR1B RAB40C SCAND1 CARD19 CHRNG SPOCD1 UNC119 C1orf159 MAFB ADRB1 RWDD2A MAP3K1 DOCK10 DIPK2A SLF1 MIMS1 PAQR7 GAB1 BRD8 ZNF613 RHOBTB1 PNRC1 OXLD1 RPS6KA5 DOHH RETREG1 LIF CUEDC1 PPFIA4 GPRASP2 ZFP36L1 WWC3 DOP1B UBALD1 TSEN2 NFAT5 TRUB2 SACK1B PRR3 SMOX SERPINB6 MLXIP ARL13B DNAJC28 RNASEL DUSP10 TCAF1 PARD6A RNF44 GCNT1 MAP2K5 PRR7 PGS1 TUBA3D MAPK8IP3 GOLGA7B KTI12 EPAS1 ATAD3B FASN ECI1 ZNF66 UPF3B FAXDC2 MED15 METRNL MRPS17 YIF1B ANKRD39 OR8D1 TIMM13 KIF13B LRCH4 RHOD ACTR3B TRAPPC6A S1PR5 MRPL34 PDE7A NEK10 MISO1 MSMB CPLANE1 RGS10 SORL1 ENTREP1 CCHCR1 ZNF549 IFIT2 PDP1 ZSWIM3 PSTPIP2 RPUSD1 ADARB1 UBTD1 GPR34 REM2 ISG20 CYSLTR1 ELL2 AUTS2 RAB17 JAG1 CYP19A1 FBN2 MTCL1 ZNRD2 NUBP2 NR2F2 BAZ2A BTBD8 SULT2B1 NFATC2 MZT2A ZNG1F FAM111A NME3 CFD SH3TC2 ARL3 GADD45G CCDC126 MSTO1 SH3BP5 SPEG LURAP1L SVIL CHPT1 UQCC3 DNPH1 NFYB KBTBD11 LIG4 PRTG WDPCP CISD3 HMBOX1 RNF152 CALML5 TANGO6 CEP128 FOXO1 DHX37 BAG1 PITPNM2 REEP1 TFF1 SIVA1 EMC6 RTTN RIMS3 GLRX5 HES4 ARID3A CRAT PGF PGR INTS6 PLEKHA7 ITPRIPL2 USP2 CCNB1IP1 PLA2G15 UQCC6 OMG ZKSCAN5 CYSRT1 PDE4B TTBK2 AFAP1L2 ADAMTS19 ACOT4 P2RX4 RTN4RL1 ZNF284 ZNF230 CDC34 FAM25A GAREM1 SOCS6 GPHRA TRAPPC5 ZNF285 ERN1 ITPRID2 MFHAS1 TXNRD1 WWP1 KATNBL1 MYBBP1A CLDN3 NDUFS7 HERC4 CDNF KLHL35 PAQR6 H1-4 COMTD1 DNAJC22 HAUS1 CDIN1 WHRN TRIM34 RP2 BANP RNF170 PLA2G6 ABCA1 MTUS1 ZNF615 CC2D2A PPP1R18 NT5DC3 ZCCHC4 ZMIZ1 TAS2R30 CARF CCDC85B GJD3 KCNK15 NFIC IPO4 IFIT3 ARHGDIG ARHGAP12 KDM7A SUSD3 MCF2L STOML1 GCLM CHERP BICDL1 PINX1 DRC10 SLC33A2 H2AC6 STARD10 MTFP1 COL12A1 SMAD7 ACOX2 HAAO E2F8 CEP57L1 MOB3C ZNF182 GPR22 PATE4 CIB1 PPARGC1B MPST CDC7 PRSS23 MALL SHISA2 ZNF641 H4C12 ZNF778 EFNA4 LFNG ENTR1 CEP19 ZNF860 NPEPPS RIT1 SLC38A12 DNAJB1 TMBIM1 ARID5A MAP3K8

Column: 12864_2015_1541_MOESM2_ESM.xlsx-S1_-_G-Unnamed_1
Genes (2458): VCPIP1 UNC13D WDR3 AGRN SOCS6 TXNRD1 BDP1 SEH1L AP1M2 TANC2 IL17RB CCDC88C B3GNT3 AKAP1 TAF1D TSHZ2 NHERF1 ZNF217 HMGB1 NME1-NME2 LSM4 PLXNA3 ZMPSTE24 TRMT5 SP4 TPD52L1 CUL1 ABAT DUSP4 FAM107B POLR1C SGMS2 RGS10 DDX20 MCRS1 RET ADGRA3 KLF4 ALCAM TRIM33 KLF10 RRP15 RALGPS2 EHD4 SHROOM3 NOLC1 ATP6V0E1 RXRA POLH NOL6 NLE1 PSMA7 NBPF4 KCTD5 HNRNPA1L3 PREX1 PRR15L CSGALNACT2 CDH1 LY6E RAB10 RRP9 PARS2 HSPD1 TNFRSF1A PPIF ARHGEF17 RAB3D CTR9 RNF144B B4GALT4 ACAA2 DNMBP LGALS3BP SLC15A2 THOC5 KBTBD2 CAPN10 PDP2 NFIB DOP1B MATR3 SPSB1 NCBP2 NONO UBE2V1 MCM6 TUBB4B B4GALT2 NOP10 RTCB AGPAT5 PDS5B PPAT NDUFAB1 ASCC3 C1orf216 MPHOSPH10 RUSC2 ABCC5 PMAIP1 NDUFS5 GCOM1 ERBIN SLC26A2 NRARP HSP90AB1 GALK2 PIM1 PTCD3 LRRC58 PABIR1 SLC19A2 PSMD12 AK2 CSTPP1 SNX33 CLK4 SNRPD1 BEX3 GPR157 GGA2 QSOX2 PPM1G VEZF1 CAMK2N1 POLR1G RPL28 SAP18 BMPR1B TBCA CSDE1 MYL12A PTGES FAM110B CCDC86 EIF2S1 SRSF5 IBTK ARL3 AP1G1 GNL3 ETAA1 C19orf44 SH3BP5 MAT2B HEXIM1 NRP1 ADISSP PLS1 ZNF586 BICRAL POLR3C KLF16 LRRC8A TFE3 RPS6KB2 ATP1B1 FLOT2 ADH5 ROCK2 TMEM268 DMRTA1 MGA PGPEP1 SURF6 PILRB TRIP11 RSL24D1 UMPS SMIM5 PELO TRPS1 RIF1 MLST8 CEMIP2 DCAF16 FEM1A PSMB6 PICALM STT3B FSTL3 AHCY VPS54 PRMT6 MPDZ CCDC47 DOCK1 GIGYF2 CUL3 SLC7A6 KIAA0232 TASOR2 APPBP2 EPHA7 PRXL2A HSPA4 ATP5F1E TBC1D9 ARHGEF37 SLC35F6 UBL4A ADGRG6 EPS15 ZNF529 RPS6 ANKRD46 SALL4 RANBP17 PCDH9 LRP10 AZI2 HERC3 SHH AR SKIL PTMA MTERF4 SSU72 NR3C1 ST6GALNAC2 MMP16 GTF2A1 RPL41 PDIA4 SERBP1 RPS13 TMEM14C HK1 PPP6R3 RPL13 HK2 RACK1 FAM241A ZFX TOX4 ADAM9 VASN GART HS3ST3B1 DNAAF2 KIF20A ZBTB21 TSLIG3B HINFP SDE2 FST GPBP1L1 RLIM PARD6B ARHGAP5 KRT15 COA4 NKRF ZNF737 GPATCH2 TMA16 FTH1 SHOC2 ATOSA ZCCHC17 TP53BP1 SMIM3 IGFBP4 NPEPPS RASD1 KRABD5 CHST10 MORC2 ARFGEF3 RHOD KAT6B ASB13 PRP4K CDH18 KLHL28 SLC2A1 ZNF33B NDUFB7 CRACDL CARF CBL ZNG1F OGA FLAD1 PLIN2 ACAD9 DIPK1A USP36 EXPH5 XBP1 HYAL2 ZNF584 TRIQK SAMD9 SNX5 KITLG LEPROT TEF EIF2AK2 EXOSC6 LUC7L2 ELP2 AFF1 EXOSC2 OSBPL2 WEE1 RRP36 ACAA1 ANKRD12 TNFRSF11B SLK CHCHD2 SNIP1 STARD7 UTP20 KLHDC2 MT2A ATF4 YBX3 RAB32 IFI6 PSMD6 PHLDA1 RAPH1 DLX3 ZNF749 ISG15 ITGB8 UTP14A MACROH2A1 TBKBP1 HAUS1 SAT1 LAMTOR3 TTK GAREM1 KIAA1191 PHF20L1 PYCR1 TRAP1 FZD4 PI4KB HDGF USP45 FOXK2 LETM1 UFL1 HNRNPK FAM110C ARL8B APC DYNLT1 EVPL AGO2 AGPAT1 ODR4 PA2G4 TNFRSF12A RASA3 YKT6 SLC20A1 EIF5 WDR77 NADK2 SHANK2 HNRNPH1 KLF5 RB1CC1 CMTM6 GEMIN5 PDIA3 STARD3NL HMGCS1 SYAP1 BAK1 MIEN1 CSRP2 LPIN3 SUMO1 TMEM185B GTF3A MRTO4 TPBG CHD6 GNB5 SECISBP2L FASN KLF11 SEC61G ITM2B GNAS RHOB APEH SNX7 USP47 ZNF564 RASGRP1 TRPM7 UBE2L6 PRDX1 PSMD4 SETD7 MRPL50 RBM6 ABHD13 DDX47 OPA3 RSBN1 CSRNP2 DNAJB1 HSPB1 LZTFL1 HBS1L TBX2 PPA1 ANKRD1 SYT12 IVNS1ABP MRPS16 KLF6 HECTD4 STK17B PHLDA3 OSR2 CCN2 TOMM5 CLIP4 AGGF1 IMP4 UBA2 JAK2 ABCE1 OTUD1 ZNF322 SULF2 NRBP1 FN1 RRP1B HEXB PFDN4 ZFP14 HIVEP1 PMEPA1 CYC1 EML1 H1-2 CCNJ KLF7 MPZL1 TAF4B AARD TACC1 TMBIM6 ELMO3 EIF4A3 FGD4 TMUB1 PPP4R1 PGM2L1 JAK1 NACC2 WDR35 PPIP5K2 EIF3J CD47 ITCH MLPH RO60 AHNAK STK38L SLC25A32 SLC7A2 INTS14 PGAM5 SPATA21 CCNT1 LRATD1 PLSCR1 MIMS1 PRELID3B ZNF485 FARSA AIRIM RPN1 RPS6KB1 ZDHHC7 PRSS12 COL12A1 DCUN1D3 RRN3 ARFGEF2 PCNA NBEA KAT2B TNRC6B GNL3L LONRF2 RAB17 SF3B5 JUNB RNMT EPS15L1 UFC1 EHBP1L1 BCL2 ADI1 ITGA3 AMZ1 USF3 BAG1 CLNS1A TBC1D31 RPS16 RNF213 TRIB1 DUSP10 ROBO1 APMAP GPATCH1 FUBP1 ACOX1 ANKRD36C MAML1 CEP43 MRFAP1 SHMT2 MARCHF7 POP1 S100A13 DOK7 L3MBTL2 ATP5F1B ARHGEF18 HIP1R ASF1B ZBTB24 TFAM P2RY2 PDGFB LIN7A FKBP15 KMT2E PRMT5 ARID3A KHNYN HMG20A PHACTR4 BCL9L ENDOD1 CTSK UBB PXN UTP15 CDK6 STAT1 TDG CRYBG1 PDE8A KIF5C TMEM237 DDX41 ANKIB1 PARP8 PRMT3 LPIN2 RPL10 MED21 FEZ2 NF2 STN1 SLC16A1 HTATSF1 SH3YL1 BBS10 CYP1B1 MINPP1 XPO1 SLC39A10 ARL4A PTRH2 NUAK1 MRPL47 CALR NOMO3 RPS28 ZMYND8 PLK2 NFKB1 FBXO33 C5orf15 COBLL1 LPCAT1 ZNF451 SMS EIF2AK1 N4BP3 DZIP3 NELFCD ZNF696 ELF1 TMSB4X ARFGAP2 CHMP5 NF1 SGPL1 FHIP2A HDGFL2 KDM5B MRPS23 HNRNPA1 ARLN LRIF1 ARMCX6 PTBP2 DDX21 LNPEP FAM234B SLC25A29 RPLP0 FAM13A BICD1 RPL7 ADO ERRFI1 NSUN2 GEMIN4 GATAD2B SLC25A19 MAPKAP1 SHISA9 YIPF5 AMER1 JDP2 RPF2 SLITRK4 RSRC2 SNAI2 WDR36 TMEM203 RAB27B ZNG1B DNAH7 PLEKHA6 RABGAP1L EMC1 RERE ACVR2A NT5DC3 H2AP STC2 ZSCAN16 KCTD3 CDC34 SGSM2 ERBB3 CMTR2 PEAK1 KLF9 PLEKHF2 STK26 TTC3 DDX55 MYDGF MMD PMM2 ZNF766 DTX3L SEC61A1 TCERG1 DCAF8 SMARCD2 ASNSD1 CYB5B PPTC7 GPI POLG2 CCDC137 NXNL2 MMAB TRIM23 SELENOP SCYL3 SRSF1 GNL2 HPDL OTUB2 URB2 UTRN ILF2 HS6ST1 LNPK CTDSP2 SKIDA1 CDC37L1 SRFBP1 MARS1 PABPC4 PDXP UBC GTPBP2 POLR1A FGFR2 ITPR1 CRTC1 CSRP1 EIF4H NOS1AP IARS1 C1orf174 CDK11A AHSA1 SOX2 SUPT16H ETF1 DEPTOR FANCF LRRC8D ESF1 CISH MGMT RPL29 MYO5B ANKMY2 ZNF84 POLK CCSAP EIF5A CNDP2 PLD6 SACK1G SLC39A6 NCR3LG1 FREM2 SLC16A6 NCS1 GDI2 PAFAH1B2 RBMS1 SFMBT1 KIAA0319L ZNF593 PSMD8 MICOS10 MYB SH2D4A IL6R COG8 RPL36A HSD17B11 CD55 SNRPG MEAK7 DUSP2 RPL22 MTHFD2 PPM1A CD109 MDM2 PPIB RHEB SNX3 MORF4L1 PDCD11 GPRIN3 USP43 IGIP HOOK1 CIP2A ST13 PEX11A ZER1 PLEKHH2 PGM2 RPL6 ITPRID2 CAV2 GEM DDX60 GARRE1 MSANTD4 FUT9 MAT2A ARMC6 MYLIP NUCLEOLIN XIAP PSEN2 LHX4 NMD3 NADSYN1 JARID2 ATP5MC1 EDN1 ZKSCAN1 PMPCA CHDH SUCO ZNRF1 FURIN TRAM2 KBTBD6 MME DKK1 SZT2 KDM7A G6PC3 EEF1B2 PRSS23 ERAP1 DLST MOV10 SLC39A9 TOB2 PI4K2B NYNRIN ARFGEF1 HDGFL3 FAT4 CEBPG STK24 PHF6 TUBA1B PPP1R3C ID3 DUSP16 SPNS2 CAP2 GID4 ZNF780A PLRG1 GSE1 TEPSIN UBTD1 ATAD2B PBX1 RAB23 ICE1 NEDD4 HOXC13 ULK1 POLR2F PUS1 ZKSCAN5 TUBA1A HNRNPC ADCY9 TLCD3A FAU PGD TCHH SYNCRIP HNRNPAB RPL36 POGK HNRNPF KIF21A SLC25A25 KRT19 FOXC1 NME1 RAB9A TNFAIP8 EIF4A2 RPL13A ZNF286A FAM20A MOCS2 P2RX4 CHSY1 TRMT10C CELSR1 SYDE2 DNPEP ARNT SLC35H1 BAG3 ZNF587 SINHCAF TYW2 ATP5MC3 STARD4 IFITM10 CTDSP1 CRIM1 MOCS3 ATP9A ZNHIT6 CDK1 SLC25A36 ZNF121 MRPL57 CTNNA1 EFNA1 CERS6 C1GALT1 PNN CLASRP PRSS22 SACK1B RTL6 EPRS1 FSD2 TGIF2 RBM24 TGFB2 CARS1 PSMB2 FAM8A1 CLCN3 SF3B1 IPO7 CCNG2 ZC3H15 GRWD1 MTA3 SLC27A6 FAM217B CCDC71L ATP8A1 GLUL FGD3 ENC1 TYMS TIMM8B GPRC5A NUFIP1 TGM2 ZNF416 ANKRD40 LGR4 TRPC4AP EVL YWHAG TMEM127 C5AR2 SRPRB TNPO1 TMEM170A FRMD6 TRIM16 SEMA3C CDR2 MRPL15 NUDCD1 NECTIN3 KIAA0513 PDE7A GDE1 FGFRL1 KRT8 TTF2 RPS23 TMEM45B IRS1 MCM7 RBM47 ZBED5 CLK1 SPPL2B H2AC6 TBCD SLC2A10 SLC37A3 SLC27A4 EIF3A RPL18A MCM3 SAMD15 HSP90B1 BASP1 DDX17 SLITRK6 PRMT2 SSB SRSF7 STIP1 WNT7B ZNF627 TMEM44 SIDT1 ACADM SYNJ2 MISP GRINA TRIM35 ASPM EPAS1 CEBPB CREBRF QTRT2 ESRP1 BLVRB FUNDC2 BLTP3A RGS16 VGLL4 RIPK2 EIF3C SOCS3 C1QBP GPR137C PUM3 CIPC SIN3A LHFPL6 WDR46 COX6B1 LIMA1 TSPYL5 RAD23B PSMD10 SESTD1 TUBA1C PTEN ASPNAT ABHD17B AIMP2 CYB561D1 LYSMD2 TRIM4 DENR SCAF1 RCOR1 PTGER3 SLC5A3 STOML2 NIFK UTP23 TFRC EEIG1 HIC2 MAP3K14 RBM23 MAN1A1 SMYD5 LYAR FAM171B CCT6A MBTPS2 TBL1XR1 VCL TIMM8A VPS28 BAMBI CENPO YTHDF1 MCL1 GLA LARP6 SEPTIN9 MANF TRUB2 SNRPE DDX10 CD164 LTO1 PAXX SSR3 ALAD TANK HSPA5 TMEM65 POC1B MFN2 NUP153 NCOA2 SLC7A11 SH3RF1 TM7SF3 COA7 NPHP3 EIF3E PBXIP1 FOXO1 COX6C NUP35 ZMYND19 TFF1 C11orf58 C1orf226 PRR5-ARHGAP8 LSM11 EOLA2 ZNF226 TSEN54 RBBP8NL PRLR TRIP12 ANXA4 EEF2 C1orf122 PDE12 B3GALT6 ANXA3 SGMS1 IQCE HINT1 SLC25A24 COL5A1 INTS11 TIGD2 MRPS35 SENP3 TEX2 GADD45B CROT TNRC6C DCK USP32 UBE2QL1 NHP2 ZBTB10 HCAR1 LYPD3 NECTIN2 SLC1A5 AZIN1 TENT5B SBNO2 FRMD8 H3-3B RAB5C C18orf21 MBD4 VAV2 ZNF444 UBE2D3 SERTAD1 STXBP5 GPR153 PKIA FBXL3 HPS3 BANF1 LRPPRC CXorf38 ENO1 RCBTB1 AIP QKI ADAM32 NUP54 S100A10 ELK4 ZDHHC9 ELAC2 CANX TRMT112 ZBTB42 MAFK BAG5 ZFTRAF1 SPR NAB1 CHD4 PRKAB2 UNK CDK10 CDC42BPG DIDO1 KCNC3 ARHGEF10L ANKRD26 KDELR1 CHORDC1 SYDE1 INAFM2 MAPRE3 DYRK1B ABCF2 PGK1 EPHA4 VMA21 KCTD21 PUM1 FAM171A2 ACTB C14orf132 RPL35 RPL32 RFX5 KDM2A PHF2 WDR12 ZSCAN32 CA12 SLC9A2 NDUFB3 MAP6D1 NR2C1 WRAP73 TTC14 ZNF572 CYRIB TRMT61A RBBP7 TOMM40 ITGAV NACA MRPL16 ZNF738 MICB PNPLA8 RPS4X SIAH2 LXN LYSMD3 SLC25A38 TPST2 IRF2BPL MDM4 GPS1 STAG2 ZC3H11A PPARGC1B TP53INP1 UTP3 PRDM6 PPM1K RAB15 SOX4 CDC42BPA BCKDHB STK17A CREB1 P4HB PAICS MED13 BLZF1 BRI3BP TOMM22 CDC6 TOMM6 GRSF1 MYADM FEN1 IRF9 XRCC6 ARL8A MEGF9 TRIM24 NRIP1 ARHGAP12 PDE4DIP MPST PCF11 CYTH2 VAV3 TMEM11 RPL27 ENTPD3 USP8 CORO1C TMED9 CPSF1 DFFA MRPL53 ENPP1 EEF1A2 PLEKHM3 PRPS2 FGF18 MACIR NFKBIA HEG1 DDX56 CTSD ALG8 PDLIM5 SLC30A1 GPD1L TEP1 MFSD8 ABRAXAS1 CYCS UFM1 LDHD SPTSSB FLNA TMEM60 CARD14 PLK4 ERN1 SERP1 GEMIN6 CHD2 MACF1 ABCA1 USP31 TOMM70 PPARG WWC2 NUDT19 TIMM17A TGFB3 HMCN1 IL13RA1 RPL37 CCT3 LAMA5 ALDOA SLC25A42 MYH14 TAB3 RPS24 CCNB1 MLEC JMJD6 ZNF337 PIK3R1 FJX1 ZBTB11 SEC24D INPP5F PRPF4 AKAP9 NUDT4 TPT1 UBAC1 PFKL RABGGTA NOP58 EEF1D SNAP23 REL RSL1D1 RPLP2 NIP7 ADAM15 RPL35A RPS9 SLC11A2 NOP16 ZNF200 ZFYVE27 TJP2 HBP1 TWNK MINDY1 CPT1A DCAF13 BTG2 NOP56 SPOUT1 SACK1H STRBP FRAT2 SC5D RPS6KA3 GCNT4 MXD4 EID1 CETN3 VAPA CHTOP MAK16 FANCD2 DEDD2 EMSY EIF1AX MYO9A MTR EIF3D CTNNB1 URI1 NUMA1 GRB14 TIFA TRAPPC2L ZC3H6 PDCD5 MYC RBM41 H4C11 PES1 OSBPL8 SMARCA4 CHML PATJ RNASEL EARS2 ALDH1B1 HMGB3 MAGED2 PCNP ARK2N SPOPL LRRFIP2 GAA ZNF770 ETFRF1 EML5 ROCK1 SEMA3B SLC31A2 MAP3K2 RFXAP KCTD7 URB1 DCUN1D5 CLPB TERF1 CARNMT1 MCCC2 TTC21B RPA3 ECPAS SNX14 SETD5 RGS2 PNO1 ACOT8 ALDH7A1 BLTP1 HSPA1B SPDEF SSRP1 FAM32A SLC35D1 H2BC12 ST8SIA4 MEX3B PAX9 NPY1R TMED8 FGFR1OP2 POLR3K SLC25A5 ZBTB35 TMEM186 PSMB7 TMEM97 RPS3 NOM1 FUCA2 ZNF710 TMEM123 ZNF704 SS18 EPB41L5 SUN1 ZNF598 HID1 CALM1 NBPF1 MARCKSL1 CFLAR INTS6 ARF1 PRDX4 ACTR2 SEC16A ZFP36L2 RRM2B AARS1 AIMP1 MCM2 RABGAP1 H3C13 PCDH17 ZNF768 FIGN PAN3 TMEM54 BIN2 ARMCX1 BARX2 TOMM20 MEX3D CCNC POLR1B ZNF581 ZSCAN26 CLEC2D PATZ1 SESN3 FAM120A G3BP2 STAT2 EPHB3 DDX31 SEL1L3 NCAM2 PPL ZFYVE16 EMC10 BAG6 CCT5 EGLN3 ITGB6 DYRK2 LARP1 NDUFB9 TOP1 ZBTB9 F3 DDX19B NUAK2 SAMTOR CIDEB NBPF20 MPZL3 AP1S3 SNW1 PGM3 RNF6 GUSB MARCHF1 GALNT4 OTUD6B RPL38 YIPF6 MTA2 IER5 TXNDC5 TCAF1 MIOS PEBP1 ALG10B PSME4 EPB41 JAG1 GAPDH SH3BGRL BATF NPM1 CITED4 MMADHC KRT18 EIF3K C6orf132 ELOVL7 STON2 CTSB HSPB8 COPA MRGBP SOCS2 ZFTA GORASP2 FBL MRPS25 PTPRK H2AC20 ARHGEF16 CA2 SLC25A15 FAM216A PWP2 PLEKHM1 IFT70B LRATD2 FPGT NAA50 CHKA PIK3R3 ANKRD18B KGD4 NOC3L SHISA2 POLR3D ARF6 E2F1 ERLIN1 HIF1A NUFIP2 VPS13A NCOA3 CAMSAP2 ZIC5 SGK3 CTU1 ANAPC1 TET1 SMYD3 REXO4 UGP2 MBOAT1 VKORC1L1 CDKN1B PPP1R3B DENND1B LIG4 ZNF324 IL6ST IFIT1 ZHX1 TPD52 ZNF473 RHOF SLC25A23 C6orf120 PRSS8 RESF1 CSPP1 HDDC2 NMT2 TIPARP UQCRQ KRT7 MAN1B1 ATIC MYCL ATM UBE3C ZNF654 WNT11 POLD2 ZNF396 SHB TSTD1 PEX26 CKAP2 PRMT1 GLS ALMS1 TPM1 NOTCH2 RPL4 EPS8 UQCRC2 MTERF2 NET1 E2F6 FAM111A KCNJ3 ZNF783 IQCB1 KLB JADE2 RPL26 CDC37 RIC8A MTRF1L IMP3 MXD3 HMG20B KYNU ATP1A1 DCP2 ATP6V1G1 LYRM7 BMF WDR82 SLC25A33 STC1 BRIP1 RPS18 ARL6IP1 DAPK2 TSPAN12 SYF2 HMCES TEX10 WDFY1 RIT1 XPO6 STXBP3 PHLDB2 TFDP2 JUND ALDH3B2 PIP4K2A EEF1G PFKM ATP5PB TUFT1 IRS2 MTAP INPP5A PRDX2 SPINT1 FZD5 LUC7L SARS1 MYBL1 FAM20C IDI2 CBX6 MGAT5 MGAT4A RAB31 RPS7 GAL PCYOX1L FLNB BMPR1A KRT13 ARRDC3 SLC7A5 TXLNG THBS1 FAT1 METRNL CCDC59 EFNB2 BYSL OSBPL6 NDC1 PAK1IP1 USP35 PHB1 MANEA DDX28 PBOV1 PAWR PCDHGB7 INKA2 ETFA RPRD2 ST3GAL1 ARL1 CAMK2D EIF5B PSMA5 GINS2 MSX2 PIK3CA UBIAD1 RNF4 HMGXB3 LTV1 TUG1 UBXN2B MKNK2 BZW1 ZBTB40 UQCC1 SLC22A5 TMA7 OSTF1 PPIA RPRD1A SMNDC1 HAGHL PEX2 MICAL2 LMBR1 SLC39A8 NCBP1 PIGM TFAP2C RPL3 EEIG2 CSRNP1 PPP1R2 STARD10 ISG20L2 IKZF2 ARL4D SOWAHB CCT7 PSMD13 DENND4C GRPEL1 IDH3G SELENOI ELMOD2 ZNF324B CEP350 DPH2 CIART SERINC3 CA5B PODXL ATP6V0C SNX1 HSP90AA1 DYNLT3 SLC38A2 ITGA2 RBM26 LRCH1 RRM2 BMP7 EEF2KMT RBM39 TOB1 YRDC ABHD4 RRP12 NOB1 KARS1 ZNF17 ITGB4 VDAC1 PHACTR3 MRM2 SULT2B1 NR5A2 CENPF MIPEP HTR1E RARA VPS4A NUP205 UQCR10 SHQ1 UXS1 SRSF2 CDK9 CP AQP3 CITED2 LATS2 MTO1 UFSP1 RPL17-C18orf32 PTGES3 MBOAT2 RBL2 ARID5B PAPSS2 HELZ2 ERV3-1 LAD1 TCP11L2 ANK3 HDAC7 BLOC1S4 ALKBH8 ARHGAP21 RPP25 NDUFAF8 CCDC117 SLC35A1 MREG INHBB HSPA8 PRKCD ENTR1 PLOD2 SFXN2 MB21D2 TRIAP1 VSIG10 MAP3K1 RAN BCAS1 ARHGAP29 POLR2D MRPL49 RWDD2A FOXK1 RIGI UBE2T ZNF267 AASDHPPT NPNT LEKR1 CYBC1 MRPS26 SF3B3 ZNF669 ZNF136 LEMD3 RRS1 ZNF331 NAA25 SOWAHC CIAPIN1 PFN1 SCARB1 MYO1B NOP53 PSAP ZMAT3 CELSR2 LMX1B NANS CDCA4 PHACTR2 BMS1 CXCL12 MCC CNOT8 RIOK1 TPRG1L CCDC186 ABHD5 POLR1E MYOF ABCA5 POLR3F U2SURP XPC BAZ1A ZDHHC17 FRAT1 HSD17B10 CENPA SLC22A4 PCBP2 SPINT2 SYTL2 DRAM1 SIX4 PTGER4 SPIN1 NECTIN4 NUP62 LTA4H NFE2L1 HLA-E AXIN1 TRAF7 CCDC14 PCDH7 TJP1 TMEM229B OTUD4 SENP6 UACA AP5B1 GTPBP4 AMD1 CGGBP1 HAUS2 MAP2K4 DSCC1 COLGALT1 PDCD2L CDYL2 HERC4 BOD1 FERMT2 NUP210 UBL5 REST DDIT4 TSC22D1 RPL8 CYP24A1 CHD1 SEPSECS MARS2 MTHFD1 NANP UBA52 ITPR2 EBNA1BP2 ID1 KPNA3 PKIB RND1 PTOV1 AMMECR1L ZNF641 DGKE HSD17B4 ANKRD50 WDR5 ACBD6 HECA CDK17 TBC1D10A TLE1 XRN1 MIER1 RIMS3 SUPV3L1 RNF185 ZNF26 H2BC21 ERCC1 GREB1 NAT10 ZDHHC12 CTSA RNH1 MAP3K13 HEATR6 CSAD PUS7 ATAD2 CD44 MAP3K9 MED13L NAMPT ANLN AMMECR1 CCND1 AVPI1 UBA5 CAND1 RPS14 SURF4 RCAN1 SERTAD3 PSCA ZBED4 UGCG TFB2M PITPNM1 DDX24 CYP26A1 KMT5B SLC25A3 ELOA ZDHHC13 S1PR3 UTP18 UCK2 TNFRSF10A CLDN9 OVOL2 SMARCD1 PSMG4 GFRA1 RPL30 GCC2 CDC42EP4 LMO7 CLPTM1L YARS1 CALCR PM20D2 RFT1 FOS ZNF440 YWHAB OSGIN2 SDC1 CMYA5 RPL34 MAPK8IP3 BTF3 RBM12 ZNF519 DCAKD PGBD5 DNAJB4 FAHD1 COPB1 FAM89A TRNT1 LEO1 FEM1B CTPS1 POGLUT1 DDX5 FBXW5 HIVEP3 UBP1 SOX3 SH3GLB2 RPL10A CCT2 VXN PDP1 SNRPA RNF223 RHPN2 ZNF565 MEIS1 BRIX1 SARAF MXD1 TBC1D2B CEACAM5 MPZL2 HIGD1A IER3 B4GALT1 TMEM102 TPM3 NDUFAF4 CEP95 PKP2 DST LRP8 ACBD5 PRICKLE2 HCAR3 USPL1 MON1B WDR89 MAVS CAB39 SLC19A1 KCNK5 CALM2 SNRNP200 FKBP4 TRIB3 TMPRSS2 MTHFD2L ZPR1 CASP7 RNF114 ADAM10 TSPAN15 RPS26 RNF139 DDB1 FTSJ3 INCENP RPL7L1 DUSP1 FOXI1 DHODH ACIN1 TSKU CCDC85C TMEM116 PHLDB3 CPEB4 UTP25 PISD XPOT SHROOM2 SLC6A6 H2BC15 TMEM120B THAP12 TRIO SMIM15 SERTAD4 NOL8 STARD13 ZCCHC8 GNA14 CRKL PLAU MRPL17 ANXA9 PKM H4C16 DHX36 GLCCI1 MRPS10 SSH3 PTPN14 BPNT2 AURKA PSMC5 MTCP1 CGN LCMT1 SLC35E1 WDR75 ZNF57 RPL27A IER2 SDHAF1 LAPTM4A RPS11 CBX8 TSLIG3A STYXL1 PGCKA1 SH3BP4 TAF5L ATP5MG EMP2 GPATCH4 TNFRSF10B SQLE NEBL SEC23A PARD3B MDC1 YTHDC1 PARL CIB1 ZNF552 TMEM64 ELOB NBR1 IFIT5 IQGAP1 TMEM164 ZNF436 CADM1 LARP4 NEDD9 HILPDA IFNGR2 FAM47E RPL15 UBAP2 TRIR PRPF40A ING3 NIBAN2 TSEN2 ACSL3 PNRC1 BRD9 UBE2G2 NR2F2 MYL6 CCNL1 AEN GOLGA5 STAM2 PSMD14 EFTUD2 H2AC13 PHLDB1 PPP1R37 TSPYL2 CXXC5 RPL12 DDX39A ATP2B1 DNAJA3 GCNT1 KRT80 NMNAT1 GALNT10 NOL11 WDR43 SRP19 CBLB RHOBTB3 SHC1 NHSL1 C8orf33 HEATR1 USP5 EIF4A1 TMEM243 TRIM45 RPN2 DMXL1 UBE2K NQO1 MTHFD1L GAB1 CLEC3A ERLIN2 SYCP2 ELF3 PABPC1 GMIP CTIF ADAMTS19 FNIP1 RPL21 DNAAF9 UPRT RNFT1 AK3 DDX18 PLPP3 SGK1 TNPO2 C1QTNF6 PALB2 PDCD4 UQCRH SUPT6H SNTB2 VAMP8 NFYB ECD ZMYND11 ROGDI OSBP OAS1 MCMBP SLC7A1 ERBB4 YIF1A GBA1 EWSR1 WSB1 FIS1 LRRC37B PLPPR5 UNC119 ZSWIM6 PRPF38B ZNF248 RUVBL1 IFRD2 UGDH GANAB DNAJC7 WWC1 YBX1 CPSF6 RAI1 LSG1 GAN RBM3 TSR1 EIF3I TGFA KIF18A DUSP19 CCDC68 HELZ CDKN2B MACC1 SAMHD1 DIAPH2 TC2N PRR15 CTTNBP2NL ACTR3 GTF3C4 ZNG1A KCNK6 TRMT1L COXFA4 CAPN1 SGCG MAP7D3 BAZ2B RPL37A PDCD2 TFPI FAM120AOS DHX33 SLC25A30 IPPK NXT1 HNRNPU KIZ NOP14 TRMT6 LRCH4 MAP10 TRA2B CNST CHPT1 IMPACT CTSH BCL11B SORT1 SCARB2 RCL1 LRRC59 RTKN2 CCDC180 STRN4 SH2D3A CHCHD4 ADIPOR2 TRIM37 NSFL1C AJUBA CREBL2 TOR3A VEGFA SNAPC1 LIPH AFAP1L2 GTF2IRD1 GULP1 TRIM28 SPACA6 ST8SIA6 RPGRIP1L PSMC4 BCR SBDS PDCL SDR39U1 RHOU REEP5 RAPGEF6 KDM1A CREB3L2 GPATCH8 SHISA5 MRPS30 MARVELD1 SRSF3 TXN ATP13A3 RPL9 MTDH DKC1 FUT4 RPLP1 PFKFB3 POF1B GASK1B KCNG3 PNISR PARP9 MAN1A2 TIGD1 FAM168A CCNI KTI12 INSIG1 CENPH PLD2 PSMB4 SLC3A2 SET UBN2 SNRPD2 MON2 GCN1 GAB2 ADGRV1 SLC44A1 SYNC PMP22 RPL7A SLCO4C1 BST2 RNF40 NAB2 SYPL1 HSPA13 FMN1 SDK1 BRD8 MKLN1 OXSR1 PUF60 DHRS3 EMB FKBP8 ACSBG1 VMP1 TIMM21 MYO6 RAB22A HSPA9 SNU13 PWWP3B ATP5F1C DPM2 CLTC RPSA SVIL DNAJB6 STX16 RASEF PITPNB POLDIP2 DCTPP1 MTPAP PLAC1 POLR2B LRBA PNP LRIG1 DDHD1 EIF3B CAV1 FLVCR2 FAM20B MTRFR FBXO30 LPGAT1 CTNNBL1 MED30 NUDT12 LRRC1
